Paper: PMC13726040 (part 1 of 3)
Source: Rummagene, which extracts columns of genes from supplementary tables. Genes are given as human symbols even where the study used another organism, and not in the table's order.

Column: 13059_2026_4224_MOESM2_ESM.xlsx-Downregulated_DEGs-Table_S1A_Downregulated_DEGs_in_RNA-seq_si-CDC5L_vs_si-Ctrl
Genes (1153): BIRC5, TNS3, ENTPD2, WDR62, FAM171A2, TROAP, SDHAF3, PRIM1, BIRC3, MCM7, DENND6B, STX1B, INTS15, RBBP9, H2AC19, HOXC13, IQGAP3, DHRS7C, CEBPA, IDI1, H1-0, SPSB3, STAG1, DPM3, KIF15, PHLPP2, CYLD, LRFN4, TMEM14C, MCM10, ALG6, ZNF580, RABIF, H3C14, F8A1, ISCA2, ECT2, RTL10, OBSCN, NEIL3, SLC10A3, FBXL15, SEC23A, KIF11, MLXIPL, CRIM1, RNF166, NDUFV1, WDR7, AP3M1, ZNF831, GSN, KLHL22, MGME1, LRP3, SCCPDH, SLC26A2, SACK1D, TMEM140, LONRF1, HAGH, KMT5C, CPLANE1, SAMTOR, IQCJ-SCHIP1, EID1, DBNDD1, CHAC2, KANK2, WSB2, C18orf54, PRPS2, FAM167B, CAMK1, PKD2, CTAG2, PPDPF, LOX, ZDHHC20, NHEJ1, CGGBP1, PIF1, MSH6, NUCKS1, SLC16A5, RPL39L, ADGRL1, NOTUM, CRLF1, TAP2, AHRR, ABHD15, CAMK2N1, CPAP, TSPAN4, PTPN14, RANGAP1, SH3BP4, FZD2, MMP28, LASP1, CPOX, KNSTRN, RAI14, SRD5A3, LIG1, ATAD2, HES6, ZNF467, MANEAL, LIPT2, TNNC1, PARP10, ISYNA1, NDC80, COL16A1, ZDHHC24, TRIM66, PATZ1, METTL9, LRRC8B, DDX11, SLC48A1, CCNA2, ANXA3, MBOAT1, SHISAL1, MISP3, ADCK2, SERTAD4, GINS2, MTHFD2, N4BP3, ZBED3, SLC9A1, SYCP2, DCAF17, THAP10, NADK2, RNF135, MARVELD1, VEGFB, RAD51AP1, PSG5, HSPG2, FADS2, LY6E, SMAD6, LYN, ADGRB2, PLXNA2, MCM2, PMCH, NR2C2AP, ZNF358, NRTN, CMC4, TCEAL4, DENND2B, COX7A2L, GLI1, SMIM19, EML6, NAT14, KAT14, DCLRE1B, ATP6V1G2, HENMT1, CDC5L, C12orf57, DGCR6L, TOP3A, MYBL1, HS6ST1, SH2B2, ANAPC13, CDCA8, FSTL3, ZNF771, AIDA, TYW3, HOXD10, RNASEH2B, STMN1, SEPTIN8, SLX1A, CIMAP1B, PIMREG, MOB3B, KMT5A, GPR153, BARD1, FANCG, SPDL1, CGN, MND1, GSKIP, PACSIN2, GNL1, C9orf152, RFC5, TMPO, KCNIP3, SHCBP1, MCOLN1, ANKRD13C, PHLDA3, TINAGL1, GJB3, NICN1, SETD9, LHX2, KIRREL1, SAPCD2, PPP3CA, DIS3L, HSD17B8, CASTOR1, PRMT7, CCNB1, CAPN2, JUP, FANCA, FBXW4, FKBP2, PSMD10, BCAR3, H2AC11, SPC25, AUNIP, OIP5, FAM111B, RTKN2, TMEM14B, XPO6, AGFG2, SLC33A2, RHNO1, LMF2, WASHC3, SMIM26, GABBR1, SLC4A11, FCMR, SEPTIN1, PCGF5, SUSD2, GLP2R, ABCA7, TOX2, CCNF, WEE1, CCSAP, MYLK3, SYPL1, CDKN2AIP, IL17RB, GTF2IRD2, KIFC2, CA11, CIT, SLC5A3, DHRS1, POLE3, KIFC1, GLI2, CDKN3, CHAF1A, DHX33, SYVN1, TGFB1, RAB42, OBSL1, RUMY3, TTK, AURKB, SLC25A10, CTSV, WNK2, AURKA, KIF22, RUMY2, WWOX, GALE, ZMYND11, MCM5, TMEM64, PLEKHA1, IFT38, RAB27A, TGFB2, TBX1, CEP70, CTNNBIP1, LDOC1, CEMIP2, SKA3, MKI67, UBQLN2, PTPMT1, CCDC117, SMAD3, DPY19L2, ANO6, TMEM160, TSEN54, HIGD1A, CDCA3, FZD6, ARPIN, SKA2, SHFL, TAF9B, KRT8, CKS1B, H3C2, TCF19, ANKRD33B, PRELID3A, SMPD1, DRD4, DOK1, POGLUT1, KIF20B, TYMS, FBXO43, SPC24, ANKMY1, PECR, TFE3, KNDC1, XRCC3, FANCD2, E2F2, PAQR4, ERCC6L, ANO2, CKAP2, DUT, CCNB2, SMIM10, BAD, KRT86, HSDL1, STIL, ATAD5, TBC1D2, THEM4, ESCO2, PPP2CA, GTSE1, NRBP2, UACA, HCFC1R1, CEP120, RAD51, ANLN, DGCR8, RBM3, C8orf82, MMD, KPNA2, CPT1A, RAD54L, RNF19B, CTNNAL1, MAP3K12, HAUS8, BUB1, ABCB6, RRM2, RP2, S100A10, CNNM3, WDR76, FANCB, BBLN, PTGES, ZMPSTE24, PTPN18, ZC3H14, RTEL1, RANGRF, SLBP, ZNF595, SMAD5, NCAPG2, PTTG1, APOBEC3C, STING1, CPS1, RUSC1, LSM14A, OAS3, MIF4GD, PSG4, FOXM1, PEX11B, CDK2, CAMK2N2, SLC25A30, SEH1L, MCUB, NHLRC2, SPAG1, PIDD1, DCPH1, FOXRED2, ADRB2, ATP13A2, PSD4, EHD1, SPACA6, CCDC183, CYP26B1, TOP2A, MTFR2, API5, KICS2, SLCO3A1, PDGFA, MKKS, EIF5A2, BUB1B, SFN, HLA-A, TMEM106C, VSIG10, AMOTL2, TRIM37, CCNO, PLK4, PPP1R3F, ZNF367, HIPK1, SFXN2, KNTC1, UBE2S, MAP3K14, MELTF, NDUFB1, CDC6, INAFM1, UBE4A, GSTCD, TSPAN12, SLC9A8, SYNGAP1, MARCHF9, C4orf46, ABHD14B, SKP2, LBR, SLC43A2, HMGN1, ACYP1, RCCD1, RAD51C, IRS1, IRF2BPL, GNG5, HELZ2, SLF2, PRIMPOL, TMTC4, RAB26, CTC1, MUC1, ADPRS, ZSWIM8, TCEAL8, EFR3B, RMI2, ELOVL5, MELK, ALG10B, MRPL34, TIGD3, AJM1, C12orf75, SESN3, NEK2, MZT1, SMPD3, DGKQ, GPR137, MAD2L1, TMEM238, ZNF496, ATRIP, PHYH, LSM5, POLD3, CEP295, ERBB3, ARHGAP28, MANF, RALGAPA1, HAT1, TACC3, HMGB2, ABCB10, GADD45B, TBC1D1, EZH2, TPM3, MAGOHB, CENPM, NAGLU, FIG4, SPIN1, POLQ, VSIR, HES4, SIRT2, TOPBP1, TAGLN2, RBPMS2, GAA, SMC2, DAXX, DAGLA, ALDH16A1, BPHL, PLK1, NEMP1, TYSND1, PLEKHG2, MCMBP, F8, SH2D4A, EIF1AX, JOSD1, PRR11, PYGL, MBP, ADAMTS10, E2F1, SPRED1, MAP3K3, TDRD9, MRM1, CENPI, ANKAR, SBK2, RALA, TAP1, LMNB1, ELMOD2, POLE, CMTM6, PSRC1, NANOS1, SERINC1, TOGARAM2, UTRN, TESK1, TMEM203, CTXN1, ODC1, CENPE, KIF4A, SSC4D, FIBCD1, SEPTIN5, GAS2L3, SCARA3, PRKACA, SGO2, GLUL, CDK2AP1, PCLAF, POFUT3, HYI, TMEM129, LRP11, C1QTNF1, DTX4, FIRRM, NUP210, BRIP1, NRM, KIF18B, ITGA3, RHOQ, HADH, PHF19, VTN, GPSM1, SPDYE3, STAU2, ID2, PEX39, CLSPN, SSC5D, NRARP, GREB1L, HROB, IFIT2, ZNF517, ASPM, RAD1, TRIM14, CCDC150, HIPK3, LAMA5, ATF5, MXD3, CILK1, DUSP23, KCTD12, PXYLP1, PCNA, MARK1, H1-10, STAG2, CDC45, CAV2, YPEL3, POU6F1, SCML2, NUF2, NECTIN2, NXT2, TST, CCL2, ZWINT, CDC25C, PBK, UBE2C, KLHL23, CD24, LRRC26, RMI1, IRF1, GINS1, UHMK1, NDRG2, GINS4, GTF2IRD2B, SHROOM1, PDLIM7, MBD3, PLK2, APPL1, TNXB, OSGIN2, ABCA2, C13orf42, CDAN1, FBXL4, KLF16, S100PBP, THBS3, CCNE2, DSCC1, FAAP100, PRC1, GNG10, CDC25B, NCAPH, THSD8, DYNC2I2, DBP, NSD2, C5orf34, MARCKS, CCNE1, EPAS1, TONSL, CDT1, LPAR5, BEX3, NFKBIE, NPTXR, KIFC3, ST6GAL1, H2AX, WNT6, TEDC1, HAX1, PPM1N, VPS11, ESPL1, FAXDC2, NUSAP1, CDC42EP2, PLCG1, PIGX, MASTL, DCAF15, SLC22A23, POC1A, TLE6, KIF2C, LTBP3, HJURP, F8A3, STS, INPP5J, SKA1, TMEM256, HIGD2A, NUDT1, TMEM250, MAPDA, FBXL5, TRNP1, GP1BB, GRIN1, TTC19, PI4K2B, C21orf58, SLC1A4, AAAS, H3C10, ARL6IP4, SHANK3, SLC10A5, VAMP2, BABAM2, MTMR6, HPDL, POLR2L, SDC3, MBOAT2, SLC25A29, PSG3, SPTSSA, DDIAS, INF2, DHFR, RRM2B, PDZK1, SLC12A3, MOB1A, KHK, NFX1, H3C13, ARVCF, PGRMC1, PTPRU, MTHFS, RNASEH2A, TMPRSS3, HAUS5, MCAM, CARF, CKAP2L, TTYH2, APOL3, TUBG2, GCH1, DPY19L1, BRI3BP, ORC6, NCAPD2, INCENP, DTL, GTF2H4, UEVLD, TTYH3, CRAT, H2AC13, EGLN1, KLHL5, INHA, ELK1, SOCS2, EPOP, B3GLCT, CNOT3, IFT25, PM20D2, APOBEC3B, DOCK9, VPS9D1, ARFIP1, CDK1, FGFBP1, NOSTRIN, ARPC5, EID2, GKAP1, SPARC, APOL6, DLGAP5, SPAG5, KIF23, TLN2, UBE2T, HTRA1, CKS2, PHC1, PRKRA, CIP2A, SUV39H1, CFAP119, DNAJC25-GNG10, GABRP, MAL2, TICRR, SRR, SNN, NEURL1B, ARHGAP23, ZC3H7B, LIMS1, UNC13D, MUC16, HRCT1, SMC4, DNAH5, SH3GL2, RECQL, CLIC4, FKBP5, CTDSP2, BLOC1S5, TGFBR1, TWSG1, GCHFR, NAALAD2, TLX3, STK4, NEK9, OSBPL8, UCN, HES7, TIMELESS, TEDC2, CBX5, GHDC, TFDP1, CSTB, REEP4, CPD, UBA7, DHRS11, SRP9, CNFN, ZNF503, ANP32E, CYBRD1, POLE2, DEPDC1, DDB2, IDH2, ARHGAP18, DNAJC27, ADAMTSL4, C5AR1, WWTR1, HSPB6, SLC71A1, ZNHIT6, WDFY3, DTX3L, GABRE, IDUA, TNS4, NCAPD3, ANXA8, SLC25A15, EXOSC6, KRT18, CCN5, TXNIP, PYURF, DBF4B, TP53, UHRF1, IFIT3, TRIM47, EML3, PIEZO2, HGSNAT, FRMD6, ECEL1, PELI3, CLUL1, FBXL3, GPSM2, NXPH4, FAM53A, PCSK1, ATF6B, KATNAL1, CDCA2, SPIN4, CCDC18, METRN, ARHGEF39, PKMYT1, KIF14, PXMP2, SCGB3A2, NDUFA2, ALDH1A3, RUMY4, FAXC, B4GAT1, KBTBD6, FBLN1, PDE12, PEX1, FEN1, CDC20, CENATAC, TMEM128, KLHL42, MIGA1, TAF9, POLA2, UBE2Q2, TMEM139, AIF1L, RIMOC1, RECQL4, BAMBI, IGFLR1, ZNF319, NAA50, NDUFS7, MRI1, NIPAL1, PLSCR4, ZNF318, ROGDI, CFB, AHNAK, MLH1, CDCA5, TIGD5, ANXA8L1, CENPF, FAR2, PRR5L, DIAPH3, HSD3B7, ASF1B, CDC25A, FBXO2, REXO5, C1QL1, KIF20A, MEGF8, CENPU, DYRK4, ALPP, NUP62CL, H2BC11, CACNA1G, EEFSEC, HR, RBX1, TRIM7, TMEM158, TTC12, H2BC21, CELSR2, BBIP1, SGO1, DNAJC9, DLX3, NRGN, GLUD1, PIGW, CAVIN3, TMEM60, RAD51B, HOXA9, ADAM8, SPINK4, FIGNL1, AMIGO1, BRCA1, GGCT, LRRK1, TMOD1, JKAMP, WNT11, PSG2, MYBL2, ANKRD30B, TMEM107, GNB5, USP1, CLPTM1L, ORAI3, C9orf40, XRCC1, PSG1, CHDH, CITED4, AKAP7, CDHR2, TCEAL1, VAMP1, TPP1, E2F7, CPNE1, IPMK, ZNF862, DGKE, TJP3, MT2A, DNA2, SGF29, ATXN10, LHX4, HMMR, ZYG11B, PPP2R3B, VWA5A, FAM20C, USP14, REEP1, ZNF672, KNL1, RNF38, AMH, STN1, NFYB, PARD6A, GLIS2, AMMECR1, RPP25, RALGPS1, ZMAT3, DEPDC1B, UBALD2, MAPRE2, SACS, CAV1, CTDSP1, NOXA1, MTURN, TMEM38A, FBF1, EXO1, DRC8, NPEPL1, CEP55, RAB11FIP2, MBLAC2, TMEM37, NIBAN1, RYK, LOXL2, PC, ACTR2, TLNRD1, VRK1, SVIP, UROS, KIF24, FANCI, IFITM1, PPAN-P2RY11, ORC1, NEK7, FBXL8, POMZP3, SYNGR3, NEDD9, CBFB, TPGS1, DYNLT3, H1-2, RAC3, HMGCL, CHTF18, IFIT5, RRM1, THEM6, HELLS, NSF, ABLIM2, BLM, PAIP2, NPDC1, BRICD5, EME1, ZGRF1, FXYD5, PAQR3, IFITM2, CEP78, SAMD4A, SLC44A2, BRD2, MIPEP, TUBG1, THSD4, SLC29A3, STOM, CPNE3, ARL6IP1, GOLM2, BMP8B, PLSCR1, GET1, TK1, PSCA, MAN2A2, C3, TMT1A, PRAG1, RTL8A, ARHGAP11A, EGFL7, NCAPG, SLC47A1, ATG16L2, RACGAP1, PASK, FN3KRP, TCIM, PLAAT4, HMGB3, NPIPA7, LRR1, TELO2, KRT7, P2RY11, PSG9, HASPIN, RCOR1, PCDH1, MIS18A, UBR7, RFC3, PIP4K2A, RUMY1, MCM4, HTR1D, ETNK2, ITGB3BP, HERC2, ERFE, MSLN, PARVA, HMGB1, RHPN1, TPX2, GNB4, VAMP3, TREX1, TMEM14A, ANKHD1-EIF4EBP3, CENPQ, ABCC3

Column: 13059_2026_4224_MOESM2_ESM.xlsx-Upregulated_DEGs-Table_S1B_Upregulated_DEGs_in_RNA-seq_si-CDC5L_vs_si-Ctrl
Genes (818): EPHA5, ZNF227, USP15, ICE1, PUS7L, UNKL, ARHGEF3, HMOX1, IFRD1, TMED9, YIPF5, UFM1, TMEM150A, H3C6, MESD, FAM13B, R3HCC1, ARF4, ZNF473, MPZL1, RPL22L1, CTTN, MPHOSPH10, KLHL20, KRT16, LZTFL1, CFTR, KIF3C, POLR3H, POLR3GL, CLMP, E2F6, SLIRP, PBXIP1, SRA1, EIF2A, ATG4A, MISO1, CCDC47, ELP2, ZHX3, MAPRE3, SPINK1, VOPP1, PDE3A, ADIPOR2, KLK10, AREG, TUBA4A, ALG14, SOCS6, PHF3, ZNF77, ERO1A, RNF217, SORBS2, B4GALT4, SEC62, UNC13A, SSR3, GPX8, C5orf15, WDR59, USO1, TULP4, PRRC1, NHSL3, FASTKD1, SEC61A1, ZNF277, RAP2C, EXOC5, ENOX2, CD274, DNAJC12, MUC13, CPM, SHQ1, RAB3GAP1, NDUFS2, CRACD, RAPGEF1, TMEM186, CNNM2, CHPF2, PRRG1, ZNF181, H3C1, ZDHHC9, HSPB7, SH2D2A, KDM6B, AHSA1, MRFAP1, POFUT2, KIF21A, SEC61G, ZMYM5, ZNF622, ATPSCKMT, RTCA, ARAP1, PDXDC1, EYA3, SEMA3C, HERPUD1, MFN1, USP18, NEK10, MMP8, ZNF12, FSIP1, ZNF155, IBTK, ECM2, SLC7A2, PMP22, AGR2, AGPAT1, ALDOC, DCBLD1, HBEGF, TBC1D9B, NLRP1, IFI16, POLR2D, HSPB8, UGDH, OPN3, INSL4, ZNF616, STX12, FXN, ADM, SPOP, SERPINE1, SDC4, CSNK1G3, CREB3L2, NOSIP, ZNFX1, PPP1R12A, TRPS1, POM121C, TMEM214, ARFGAP1, SLC25A20, PIM3, ZNF526, RSBN1L, RNF122, ZNF28, TSLIG3A, TVP23C, ZSWIM6, CDR2, NCLN, ANKRD27, PRKCSH, LMAN1L, AFMID, WIPI2, COL3A1, RAC1, ST3GAL1, CDK7, NPAT, GPC5, HELB, CD164, MEF2D, MED28, SAMD3, TMEM39A, PSMB7, NCCRP1, SGIP1, ZNF586, MN1, GRIK2, RNF145, B4GALT1, TOP1MT, CYB5R4, VGLL3, KIF1C, P2RY10, TMEM263, ZSWIM3, CMSS1, RAB27B, HMGCS1, BMS1, PTGFRN, SNAI1, COX17, QSOX2, BMP5, NAT1, ARL4A, DDX39B, CSK, GPT, COL8A1, ATP5MF-PTCD1, CWC25, RPS10-NUDT3, RPUSD1, TGDS, RNF13, H2BC5, QTMAN, ZNF564, PRR14L, IFT52, SLC7A11, PSD3, PGM3, JMY, LMO7, RCN3, L3MBTL1, TOMM22, PPP1R14B, ZNHIT1, USP3, FBXO32, ZNF121, COPB2, HSD17B11, KDELR3, ELAPOR1, ZNF267, STK40, PPEF1, GCNT3, SYT1, TNFRSF10A, EPDR1, CCDC32, LTBR, PRAME, CXXC5, GALNT13, ENTPD7, ZNF766, IL1RAP, SRP19, ATF1, DNAJC5, ASPH, DHDDS, VIP, NRBF2, TMEM67, GAK, MYO18A, NCK1, SIAH2, FAP, UBE3A, BRF2, ZNF283, TBL1X, GPATCH2L, OXSM, SBNO1, SVIL, AKR1C3, PET117, SEC61B, RPAP1, PDE1A, MKNK2, JMJD1C, TSHZ2, MYPOP, LRRC27, MTRF1, TMEM41A, PTGS2, ABCC2, YIPF2, TDRKH, MOSPD1, COPE, BCL7B, TMEM18, TMCO1, ZNF205, TTC3, SEMA7A, CTSL, POLG2, DUSP2, CCDC68, CLINT1, CLHC1, CLN8, TIMP3, EEF2, WWP1, PSMB1, DNAJB4, EAF2, RASGRP3, TCF3, ADPGK, TTC17, HSDL2, VWDE, PPP2R2A, URI1, SLC16A9, SH3RF1, ADARB2, ZNF721, SSR1, GFPT1, ANKS1A, DUS1L, GSK3B, STRN3, FOXA1, GMDS, NMD3, DNAL1, FICD, TMEM126B, CCDC167, FOXP2, BTN3A1, RRBP1, ATP6V0D1, RGS2, CDNF, LDHD, SHLD2, PPDPFL, SORCS1, SLC30A5, CCDC54, LRIG2, EIF2AK3, ARL6, INPP5A, KLHDC3, ADAMTS1, PLIN3, CALU, KLHL41, PDK4, FOSL2, GRPEL2, NLK, GOPC, TFPI, PLA2G12A, HSPA13, PPP6R2, CACNB2, EGR1, EPC2, PPIB, TMED2, JARID2, PRDX4, SNX8, ZSCAN20, ZSCAN29, ARRDC3, ME1, SEC24A, TSC22D2, TLK2, ZNF587B, RPGR, CYP4F12, GTF2F2, ZW10, GLIPR1, PCGF1, KDELR1, ARHGAP21, OSTC, SP100, PLEKHB2, SH3PXD2A, MTUS1, TM4SF19, CREB3L1, ZNF222, B3GNT2, TBC1D22B, POM121, LMAN2L, ITM2B, LIPA, VASN, EPS8, FKBP14, MOGS, FAM32A, ZNF175, SLC35C1, COL4A6, RSKR, PPP1R9A, SPTLC3, RIOK3, SERPINB5, DES, MDGA2, PTPRB, EIF3F, DISP1, TRIB3, SLC39A11, ARMC9, CWC22, KMT5B, ZNF737, CNNM4, GALNT2, DISP2, USE1, C9orf78, SAT1, MAP3K2, ANKRD50, DNAJB9, ZNF350, GABRA3, SLC35A3, XBP1, TRIM26, TBL2, SLC35E1, LYSMD3, TPM4, CLTC, ALG11, TRMT10A, EPB41, LIMK1, MEI1, CNTN1, SLC1A5, NECTIN4, GNL3L, MRPL21, MKX, CTSB, GOLGA3, G3BP2, LIPH, SND1, RAD23A, PEG10, ERLEC1, ZCCHC9, WBP1L, PTPRZ1, PABPC4, DCBLD2, FKBP7, SCAPER, DCUN1D5, ZNF521, DESI1, TPST1, ZNF26, ZNF697, PPP1R3C, HKDC1, ERGIC2, TBC1D23, GABPB1, ZNF134, MCRIP2, CAB39L, NR4A1, RAB3A, CPEB4, RCHY1, LMNA, RIOK1, HEG1, SLC39A14, UNC13B, GTF3A, CALR, GMPPA, NDEL1, PTPRR, FLRT3, CLCN3, SERPINI1, RPL34, DNAJC3, ARPC1A, PDE8A, PMEPA1, ADD2, PALMD, ZDHHC16, ACE2, DHRS9, PRKX, TXNDC5, RETREG1, TMED3, VGLL4, NUDT22, VEGFA, OGFR, CYP51A1, CTH, ZNF140, DCN, CASP9, DHX36, METRNL, IER3, GOSR2, THAP2, SRRD, DHX37, DENND4A, ZNF276, NTS, MBD6, CHMP2B, FOXO4, TSPAN13, ALKBH8, BMP2, FBXO10, CREBL2, SORD, IL1R1, YIF1A, USP35, PACC1, ZFAND6, ABT1, ZNF528, ELOA, KLHDC10, PPT1, RREB1, RORC, COG6, HDLBP, SLC22A1, COG5, HGF, CARS1, USP54, TUT7, LPAR6, ATF4, ERLIN1, COQ10B, P4HA1, RPIA, ZNF860, CRYBG1, ZNF146, SPDYA, DENR, ZFAND1, DCAF6, SPRYD3, BMPR1B, SNAPC3, CHD7, GOLGA2, FRRS1, MMP12, SERP1, RYR2, SLC2A1, ZNF841, WDR37, TBC1D8B, PPFIA3, PTPRH, TMEM117, NT5C3A, NAT9, BOLA2-SMG1P6, EMP1, EZH1, ZNF17, PMAIP1, TMEM126A, BMP6, UGT8, GPCPD1, C1GALT1, LPCAT1, WDR89, ACKR3, RPS6KC1, ZNF490, FAM174A, ZNF112, LRRC7, ZNF664, TM9SF4, DNAJC2, ZNF605, LDLR, MGAT5, ZNF559, CDH10, SAMD9, EPRS1, PLAC1, TTC1, ABCF1, KARS1, CCDC186, NPC1, MYO5A, OSBPL2, GFOD2, SEC31A, ZC3H15, HEY1, GANAB, PRG4, DPH3, TMEM41B, SIRT7, DIS3, DPCD, ECE1, PWP1, EDN1, LXN, BPNT1, MON1B, SDSL, MIDN, NT5DC2, BOD1L1, TMEM45A, IL6R, TLE5, TLR6, MAGED2, ITPR1, IFT27, IFT20, DNAJC25, ZNF234, CLK3, ZNF559-ZNF177, SLC16A4, GLCCI1, TLR3, SLC16A6, DEF8, HOXC4, GLIS3, DENND5A, STC2, C3orf52, ATG101, LNPEP, GDF15, ZNF565, TFG, PAK4, ANXA6, GNA12, GATAD2A, CD276, GPR87, SH3YL1, ARCN1, CFH, DAD1, GDI1, PPP1R37, RB1CC1, RPL11, HDAC9, NUS1, RNF149, NEXN, SETD7, POLR2C, UBAC2, HDAC1, CFAP36, TNFRSF10B, OTUD3, SYNJ2BP, SMN2, SH3BP5, TSC22D1, STAT4, SPINK13, IGF1R, RABEP1, C5AR2, PRKAR2A, ATP5PB, TOP1, GRK3, PPP1R11, UST, UBE2D1, OSBPL5, PERP, ASTN2, ARFIP2, ZNF791, POLR1B, NOLC1, YTHDF2, OTUB2, STARD13, SLC39A7, UBE2O, MAT2A, ZKSCAN5, SYNJ2BP-COX16, AP3S1, HS2ST1, HK2, ZNF484, GM2A, MRPS10, MAP6D1, ZNF317, GPBP1L1, MTA1, BICD2, BNIP2, MRO, P3H1, SURF4, HINFP, NEGR1, CHN1, MAX, TDG, PDE7B, SLC2A13, SNAPC1, IL33R, RBM18, STK17A, NPB, UBP1, CLIP1, KDM5A, STYXL1, PROSER1, SSB, CCPG1, NKD2, KMO, BCL2L13, RBFA, SCFD2, FNDC3A, GCLM, VPS26C, MBD5, CEP170, S100A14, EPN1, SIL1, CD68, TOMM40L, FAM219A, ETS2, RABGGTB, MAPK6, ZNF556, PLA2G4A, HOMER1, ALDH18A1, FBXW7, TBC1D9, GSDMC, PCSK5, MAFK, SEC13, VPS53, ACACA, IKBIP, RAB9A, EMC6, ZNF41, IFI44, AP5Z1, SLC35B3, CTDP1, TM4SF1, CD44, PLPP5, PPP1R3B, FAM3C, LSM1, OSBP, TSPAN8, TRIM54, OSR2, GPNMB, PFDN2, ZACN, FAM114A2
